Source: Rummagene, which extracts columns of genes from supplementary tables. Genes are given as human symbols even where the study used another organism, and not in the table's order.

Genes (10): CXCL14, VGF, SAA1, PLA2G2A, PPBP, MOBP, NNAT, ADAMDEC1, GSTM1, LTF
Column: cimb-47-00753.nxml-Table_4-GradientSHAP; cimb-47-00753.nxml-Table_4-IG

Genes (10): CHODL, SMAP2, PPP1R17, PBX2, CHRDL1, CIAPIN1, APOBEC3D, SUB1, LYNX1, TRPM7
Column: cimb-47-00753.nxml-Table_4-RF

Genes (10): CADM4, BEX1, CLDN11, IL12RB2, SMAP2, TRPM7, SUB1, ZFPM2, CIAPIN1, CHODL
Column: cimb-47-00753.nxml-Table_4-XGB

Genes (10): CACNG3, CCK, AQP5, CARNS1, ANKRD7, CAPS, ADAMDEC1, BIRC7, CD163, CD24
Column: cimb-47-00753.nxml-Table_4-GradientSHAP_IG

Paper: PMC12468400
